Paper: PMC9338292 (part 5 of 7)
Gene lists read by software from the paper's tables and supplementary files (Rummagene). Names were converted to human gene symbols, whatever the organism studied; row order is not kept.

Column: 41467_2022_32098_MOESM13_ESM.xlsx-FigS3m-Up_In_AFF1_not_KL
Genes (851): ABAT, ABCA1, ABI1, ACHE, ACKR2, ACOX1, ACVR1C, ACVR2B, ADAM19, ADAM9, ADAMTS1, ADAMTS6, ADAMTS9, ADGRF1, ADGRF4, ADGRG6, ADGRL2, ADIRF, AFAP1, AFF4, AGR2, AKAP13, AKIRIN1, AKT3, ALPL, AMIGO1, AMOTL2, ANGPTL4, ANKLE2, ANKRD13A, ANKRD22, ANKRD46, ANKRD65, ANO4, ANXA2, ANXA9, APBB3, APCDD1, AQP9, ARAP2, ARHGAP30, ARHGAP42, ARHGEF10L, ARHGEF40, ARID3A, ARID3B, ARMCX6, ARRB1, ARVCF, ASAP2, ASPHD1, ATG14, ATG9B, ATL1, ATL2, ATP10B, ATP11C, ATP13A3, ATP6V1G1, ATXN7L3B, AUH, AZGP1, B3GNT8, B4GALT1, BAZ2B, BEAN1, BEST1, BLZF1, BMAL2, BMI1, BMP8B, BMPER, BNIPL, BPGM, BRPF3, BRSK1, BRWD1, BSPRY, BTN2A1, BTN2A2, C11orf91, C12orf56, C18orf32, C19orf81, C1orf52, C2CD4C, C3orf18, C3orf52, C6orf120, C6orf15, C6orf52, C8orf58, CA11, CAB39, CAB39L, CACNG4, CADM4, CALB1, CALHM5, CAMK2N1, CATSPERB, CCDC112, CCDC126, CCDC146, CCDC186, CCDC50, CCDC80, CCDC9B, CCN1, CCN2, CCND1, CCNJ, CCNJL, CCNT2, CD24, CD58, CD59, CD82, CDC14A, CDC42BPG, CDH2, CDK5R1, CDKN1B, CDR2L, CDS1, CDSN, CEACAM6, CFL2, CGNL1, CHIC2, CHMP3, CHP2, CHRNB1, CHST6, CILP2, CITED2, CLCN5, CLDN16, CLDN23, CLDN3, CLDND1, CLIP1, CLIP3, CLK4, CLTRN, CMTM3, CNFN, CNGA1, CNKSR1, CNOT12, CNTN3, COG5, COL11A1, COL13A1, COL4A5, COL6A1, COL6A2, CORO6, COX7A1, COXFA4L3, CPE, CPED1, CPNE4, CRABP2, CREB3L1, CSMD2, CSRNP1, CSRNP2, CST6, CTNNBIP1, CTSV, CUEDC1, CXADR, CXCL1, CXCL6, CYB5R1, CYGB, CYP3A5, CYRIA, CYTH1, CYTH2, DAPK2, DAPP1, DBN1, DCBLD2, DCDC2, DCP2, DDAH1, DENND1B, DENND3, DEPP1, DHRS12, DLG1, DLG3, DNAAF9, DNAJB1, DNAJB5, DNAJC6, DNMT3A, DPP4, DTNA, DUSP1, DUSP16, ECM1, EDN1, EEA1, EFNA1, EFR3B, EGR3, ELFN2, ELOVL4, EMP1, ENDOU, EPB41, EPB41L4B, EPHX3, EPOR, EPS8, ERV3-1, EVA1B, EXOC6, EXPH5, EZR, FAM107B, FAM228B, FAM234B, FAM3C, FAM89B, FAXDC2, FBP1, FBXO3, FCGRT, FCHO2, FCHSD1, FEM1C, FERMT2, FGD3, FGD4, FGD6, FGF11, FGF5, FILIP1L, FKBP1B, FMNL3, FN1, FNDC3B, FOXO3, FREM1, FRK, FSTL1, FUCA1, FXYD5, FYCO1, FZD7, GAB1, GABARAP, GABARAPL2, GAD1, GADD45B, GALNT5, GATA3, GBP2, GCC2, GCNT4, GDPD1, GIPC1, GJA5, GLCCI1, GLI2, GLIS2, GOLGA7B, GPR39, GPRC5B, GRAMD1C, GRAMD2B, GSDMA, H2BC11, H2BC4, H3C4, H3C6, HABP4, HCAR2, HCN3, HECTD4, HEG1, HERC3, HFE, HIC2, HIGD1A, HIVEP2, HLA-A, HLA-B, HLA-C, HMGCS1, HOXC13, HOXD9, HPGD, HSBP1L1, HSD11B1, HSD3B7, HSPB8, HSPG2, HYAL1, ID4, IDS, IFFO1, IFI27, IFI27L1, IGF2BP3, IL17RE, IL1R1, IL1RAPL1, IL23A, IL6R, ILDR1, ING4, INPPL1, INSIG1, INSIG2, IRAG1, IRF1, IRGQ, IRX3, ITGA2, ITGB1BP1, ITGB8, ITSN2, IVL, KALRN, KANK2, KCNC3, KCNN4, KCNS1, KCTD21, KDM3A, KDM4B, KIAA0232, KIAA0319L, KIF3C, KLF6, KLK12, KLK13, KLK5, KLK6, KLK8, KLK9, KMT5C, KPRP, KRABD5, KRT23, KRT31, KRT6C, KRT7, KRT78, KRT79, KRT8, KRT81, KRT9, KRTAP2-3, LAMA2, LATS2, LAYN, LCE1A, LCE1B, LCE1C, LCE1E, LCE1F, LCE3A, LCE3D, LCE3E, LCE6A, LEMD1, LEPR, LEPROT, LGALS3, LIF, LIG4, LIMD2, LIN7B, LIPH, LMBR1L, LMBRD1, LMCD1, LMX1B, LNX1, LOX, LRATD1, LRATD2, LRRC24, LRRC4, LRRC8E, LSR, LYPD3, MAB21L3, MACC1, MACF1, MAMDC2, MAML3, MANEAL, MANSC1, MAOB, MAP3K10, MAP3K8, MAP3K9, MAP4K4, MAPK11, MAPK8IP3, MAPRE2, MARCHF2, MARCKSL1, MAST1, MATCAP2, MBTD1, MCFD2, MEOX1, MEX3A, MEX3B, MFAP3L, MFSD11, MGARP, MGLL, MIDN, MIEF2, MINDY1, MISP, MITF, MKRN2OS, MLPH, MMP11, MMP15, MORN3, MOSPD1, MOSPD2, MTUS1, MUC16, MUC3A, MXRA8, MYCN, MYEOV, MYH14, MYL6, MYO1D, MYO1E, MYO6, MYOM3, MYRFL, NAALADL2, NABP1, NAGK, NALF2, NAPB, NCALD, NCCRP1, NCEH1, NDRG2, NECAP2, NEDD4, NEGR1, NEK7, NES, NFE2L3, NFKBIA, NFKBIE, NFKBIL1, NIPAL3, NNAT, NOCT, NOG, NPEPPS, NPM2, NR6A1, NSF, NT5E, NTN1, NTNG1, NUAK2, NWD2, OLFM2, OLFML3, OPHN1, OPN3, ORMDL3, OSBPL2, OSR2, OTUB2, OTUD3, OVCA2, OXTR, PALS1, PAM, PARD6B, PATJ, PCDH9, PCDHGA10, PCDHGB4, PCDHGB5, PDCD1LG2, PDGFB, PDP1, PEA15, PEDS1, PGCKA1, PGLYRP4, PGRMC2, PHETA1, PHETA2, PHLDB2, PHLPP2, PICALM, PIM1, PINK1, PIP4K2C, PKD1L2, PLA2G2F, PLAU, PLCB4, PLD1, PLD5, PLEKHA6, PLEKHA8, PLEKHG6, PLEKHO1, PLK2, PLPP2, PLPP4, PMAIP1, PMEL, PODXL2, POU2F3, PPIF, PPM1L, PPP1R3G, PRDX5, PRLR, PRMT2IP, PROM2, PROS1, PRR15L, PRR36, PRR9, PRRG1, PRSS27, PSEN1, PSEN2, PSG2, PSG4, PSG5, PTAFR, PTCHD4, PTPN21, PTPRB, PTPRJ, PTTG1IP, PXDN, PXYLP1, R3HCC1L, RAB11FIP1, RAB15, RAB24, RAB3B, RAB3IP, RAB42, RAB5B, RAB8B, RAD23B, RAD54L2, RALA, RALGAPA2, RALGPS2, RANBP6, RAPGEF2, RAPGEF5, RASA1, RASA2, RASAL2, RASD1, RASEF, RASSF10, RASSF4, RBBP8NL, RBM24, RBP1, RBP7, RC3H1, RECK, RGS17, RGS2, RGS20, RHOB, RICTOR, RILP, RIMS2, RIMS3, RIPK1, RNASE4, RNF122, RNF169, RNF182, RNF19A, RNF222, RNF24, RNF38, RNF43, RORA, RPS27L, RRAS, RRM2B, RTKN2, RUFY3, S100A12, S100A13, S100A4, S100A6, S100A7, S100A9, SALL4, SAMD10, SAMD4A, SBK1, SCAMP5, SCD5, SCNN1A, SEC14L1, SEC22B, SECISBP2, SECISBP2L, SELENOT, SEMA3A, SEMA4C, SEMA6A, SEMA7A, SEPTIN3, SERINC1, SERPINB10, SERPINB12, SERPINB6, SERPINB7, SESTD1, SFXN3, SGPL1, SH3BGRL2, SH3RF1, SHANK2, SHC4, SKIL, SLC10A6, SLC12A7, SLC15A2, SLC20A2, SLC22A17, SLC25A23, SLC25A42, SLC27A2, SLC30A2, SLC30A4, SLC35F3, SLC38A9, SLC40A1, SLC44A2, SLC44A3, SLC67A2, SLC6A11, SLC9A7, SLIT2, SMAD7, SMIM22, SMIM34, SMIM5, SMPD3, SMURF1, SMURF2, SNCG, SNX16, SNX4, SNX9, SOCS6, SOD3, SORBS2, SOWAHB, SOX4, SOX9, SP6, SPATA2L, SPINK6, SPINT1, SPIRE2, SPNS2, SPRED3, SPRR1A, SPRR2G, SPRR3, SPSB1, SPSB3, SPTBN5, SRPX2, ST6GALNAC5, ST8SIA2, STARD8, STBD1, STK3, STMN3, STOX2, STX12, STX19, STYK1, SUCO, SVIL, SYNGR1, SYNPO2L, SYNRG, SYTL2, SYTL4, TAB3, TACSTD2, TARS3, TAX1BP1, TBX19, TCHHL1, TCN1, TCP11L1, TDG, TDRD9, TGFA, TGFB2, TGFBR3L, TGM2, THAP2, THEMIS2, THRB, TIAM1, TIAM2, TICAM1, TJP1, TJP2, TJP3, TLE2, TLL2, TM4SF1, TM7SF2, TMBIM1, TMCC1, TMCC2, TMCC3, TMEM117, TMEM132A, TMEM170B, TMEM198, TMEM217, TMEM234, TMEM40, TMEM47, TMEM51, TMEM86A, TMOD3, TMPRSS11E, TMPRSS11F, TMPRSS13, TMSB4X, TNFAIP8, TNFRSF10D, TNFRSF11B, TNNC2, TNRC6A, TNS3, TP53BP2, TPM1, TPRN, TRAF4, TRAK2, TRAPPC14, TRIM16, TRIM17, TRIM2, TRIM23, TRIM63, TSPAN15, TSPAN2, TTC14, TTYH1, TUBA1A, TUBB2A, TUFT1, UBE2J1, UBN2, UBTD2, UGCG, ULBP3, UNC5A, UNKL, UPK1B, UPK2, USP2, USP43, USP53, USP54, USP6NL, VANGL2, VASN, VGLL1, VGLL4, VNN1, VRK3, VSIG10, VSIR, VWA1, WDR48, WEE1, WFDC12, WNT10A, WNT5B, WNT7B, WSB1, WWC1, YOD1, YPEL4, ZBTB34, ZBTB46, ZBTB5, ZCCHC24, ZDHHC13, ZDHHC17, ZDHHC18, ZDHHC21, ZFAND5, ZFP3, ZMYM2, ZNF138, ZNF251, ZNF254, ZNF267, ZNF286A, ZNF365, ZNF385D, ZNF426, ZNF431, ZNF433, ZNF439, ZNF460, ZNF467, ZNF493, ZNF516, ZNF627, ZNF69, ZNF763, ZNF821, ZNF823, ZNF91, ZSCAN16, ZSCAN2, ZSCAN31, ZSWIM6

Column: 41467_2022_32098_MOESM13_ESM.xlsx-FigS5d-271_AFF1_and_HEXIM1_Direct_Targets_Differentially_expressed_with_24hr_KL
Genes (255): ABCA3, ABL2, ACYP2, ADORA2B, AHNAK2, ALDH1A3, ANLN, ANP32E, ARHGAP31, ARHGEF37, ARL8B, ATAD2, ATF3, AVPI1, BBC3, BHLHE40, BKGD, BLACAT1, BOP1, BRIP1, BRIX1, BTG1, BTG2, C1orf116, C21orf58, CAV1, CBX3, CCDC77, CCN1, CCN2, CCNG2, CDCA4, CDCA7L, CDKN1A, CDKN2B, CEBPB, CELSR3, CFLAR, CHAC1, CHD2, CIMAP1B, CKS2, CLIP4, CLN6, COL4A1, COL4A2, CPEB3, CTNNAL1, CXCL2, CXCL3, DBF4, DDAH1, DDIT3, DDIT4, DDX60, DHCR24, DHX15, DHX9, DLL1, DNAJB9, DOCK4, DONSON, DSC2, DSCAM, DSG3, DTYMK, DUS4L-BCAP29, DUT, ECI1, EHF, EIF5A, ENC1, EPB41L4A, ERN1, FASN, FERMT1, FGFBP1, FJX1, FNBP1, FST, FTH1, FXN, GADD45A, GJB2, GLUL, GNB1L, GPSM2, GRHL3, GSTCD, H1-0, H2AX, H2BC12, H2BC21, H2BC5, HBEGF, HDAC9, HES2, HGSNAT, HHIPL1, HMGB2, HMGCS1, HMGN2, HNRNPA2B1, HNRNPAB, HNRNPD, HNRNPDL, HNRNPL, HNRNPR, HSP90AB1, HSPA2, IGF2R, IL1A, IL1B, INHBA, IRF6, IRS1, ITGB6, ITPKC, IVNS1ABP, JARID2, JUP, KCNQ5, KCTD11, KDM6B, KIF23, KIF26B, KLF3, KLF5, KLK10, KNTC1, KRT19, KRT5, LAMA3, LAMB3, LAMC2, LBR, LRIG3, LSM3, LURAP1L, LYRM1, MAFF, MAST4, MCM4, MCM7, MCMBP, MIA2, MIS18BP1, MKNK2, MRPL12, MRTO4, MXD1, NDRG1, NFKBIZ, NME1, NME2, NOG, NOP56, NPC1, NPM1, NR1D1, NRG1, NUCKS1, NUCLEOLIN, OSBP2, OSMR, PBLD, PCK2, PDCD4, PFKFB3, PHLDA1, PHLDA3, PHYKPL, PKN3, PLEKHG1, PLEKHM1, PLEKHN1, PLK2, PLPP1, PNKD, POLR3G, POLR3H, PPP1R15A, PRDM1, PRKAB2, PRKDC, PROB1, PRTFDC1, PTGER4, PTGS2, PTHLH, PTMA, RANBP1, RBCK1, RCC1, RMI1, RNASEH2C, RND3, RNF103, RPL22L1, S100A2, SCARB1, SERPINB1, SERPINB2, SESN2, SH3PXD2A, SIGIRR, SLC1A4, SLC6A9, SLC7A11, SLFN5, SNRPA1, SOCS1, SQSTM1, SRSF2, SRSF3, SRSF6, SRSF7, ST6GALNAC2, STARD13, STC2, SYNE2, TCOF1, TENM2, THBS1, THOC6, TMEM171, TNFAIP3, TNIP1, TOMM40, TONSL, TRA2B, TRIB1, TRIB3, TRIM8, TRPV3, TSC22D3, TTI1, TUBA1B, TUBA1C, TUBB4B, TUBGCP5, TXNRD1, TYMP, UBE2H, UBL3, UPP1, USP1, VEGFA, VPS9D1, WDR90, WEE1, XBP1, ZC3H6, ZFP36, ZFTRAF1

Column: 41467_2022_32098_MOESM13_ESM.xlsx-FigS5i-Nascent_1hr_Down
Genes (53): ABCB6, ADM5, ANO7, ATAD5, ATOSA, B4GAT1, BCDIN3D, BRSK1, C8orf58, CCDC125, CD101, CHRNA10, DIDO1, DRC4, E2F8, ENC1, ENKD1, FAM111B, GPATCH11, GPM6B, GPR160, HOXA4, HOXA7, HOXC13, ID3, IER5L, INTU, IRF2BPL, ITPRIPL1, KLF10, KLHL17, LRRC34, LRRC39, MAMDC4, MTNAP1, S1PR5, SLC23A3, SLC26A6, SLC36A1, TAS1R3, TMEM79, YPEL4, ZC2HC1A, ZFAND4, ZFP37, ZKSCAN1, ZNF175, ZNF211, ZNF224, ZNF250, ZNF391, ZNF585A, ZNF799

Column: 41467_2022_32098_MOESM13_ESM.xlsx-FigS5i-Nascent_1hr_Up
Genes (133): ABCA5, ARK2C, ARRDC3, ATF3, BMP2, BTG1, BTG2, C11orf68, CCL20, CCN1, CFAP20DC, CHAC1, CHMP1B, CLMP, CXCL1, CXCL2, CXCL3, CXCL5, CXCL8, CYP1A1, CYP1B1, DDIT3, DDIT4, DDT, DUSP1, DUSP10, DUSP8, EDN1, EGR1, ESM1, ETS2, FAM110B, FCMR, FGGY, FOSB, GADD45A, GEM, GREM1, H1-0, H1-10, H1-2, H1-4, H2AC11, H2AC20, H2AC25, H2AC6, H2AC8, H2AJ, H2BC11, H2BC12, H2BC15, H2BC21, H2BC26, H2BC4, H2BC5, H2BC8, H2BC9, H3C10, H3C4, H3C6, H4C12, H4C8, HCAR2, HCAR3, HERPUD1, HINT2, HMGCS1, HRH1, HS3ST1, HSPA5, IER3, IGFBP3, IL1A, IL1B, IL1RN, IL20, IL24, IL33R, INHBA, INSIG1, IRF6, JUN, JUND, KLF6, KRT31, KRTAP2-3, LURAP1L, MAP3K8, MCL1, MMP1, MMP24-AS1-EDEM2, MT1B, MT1E, MT1F, MT1G, MT1X, MT2A, NEDD9, NFKBIA, NFKBIZ, NR4A1, NR4A2, PEX39, PHLDA1, PIGA, PMAIP1, PNRC1, PPP1R15A, PRDM1, PTGS2, RASSF5, RCAN1, RIPK2, RND3, SERPINB13, SERPINB2, SGK1, SHISA2, SLC2A3, SLC30A1, SLC4A4, SLCO4C1, SMYD3, TIPARP, TM4SF1, TNFAIP3, TNFRSF21, TRIML2, TSC22D3, VEGFA, VMP1, WEE1, ZBTB2

Column: 41467_2022_32098_MOESM13_ESM.xlsx-FigS5i-Nascent_3hr_Down
Genes (767): ABCE1, ACADSB, ACBD5, ACER3, ACP6, ACSM3, ACTR5, ADAT2, AGGF1, AGPAT5, AIRIM, ALAD, ALDH1B1, ALDH3A2, ALKBH4, ALKBH8, AMER1, ANAPC4, ANKAR, ANKDD1A, ANKEF1, ANKRD26, ANKRD34A, ANKRD42, ANKS6, AP4B1, APLN, ARHGAP11A, ARHGAP18, ARHGAP19, ARHGAP31, ARHGEF26, ARL4C, ARL6, ASB13, ASB8, ATAD5, ATG16L1, ATM, ATP7A, AURKA, B3GALNT1, B3GALT9, B4GALT6, B4GAT1, BARD1, BBS12, BCDIN3D, BCL9, BCOR, BDH1, BEND3, BLM, BMP4, BORA, BPNT1, BRI3BP, BUB1B, C10orf88, C10orf95, C17orf75, C1QTNF6, C2CD2, C2CD3, C2CD5, C3orf62, C5orf63, CALHM2, CARD8, CASD1, CASP10, CASP8AP2, CAVIN2, CBX2, CBX6, CCDC134, CCDC14, CCDC142, CCDC51, CCDC66, CCDC68, CCDC71L, CCDC77, CCDC8, CCNA2, CCNB1, CCND1, CCNE2, CCNF, CCP110, CD1D, CDC7, CDCA7, CDCA8, CDH11, CDIN1, CDT1, CEP162, CEP41, CEP55, CEP70, CEP78, CEP83, CEP85, CEP97, CERK, CGAS, CHD7, CHD9, CHRNB2, CHST10, CIPC, CISH, CMPK2, COA7, COG2, COL7A1, COMMD9, COQ3, CPLANE1, CPNE8, CPSF3, CSMD3, CSTF2T, CTPS2, DBF4, DBF4B, DCLRE1A, DCPS, DDIAS, DDX31, DDX60L, DENND1B, DENND2B, DEPDC1, DFFA, DFFB, DHFR2, DHODH, DHX33, DHX37, DHX57, DIS3L, DKC1, DLGAP5, DLX1, DMRTA1, DMXL2, DNA2, DNAJA3, DNAJC24, DNAL1, DNMT3A, DOLK, DPF1, DPY19L1, DPY19L4, DSCC1, DTX3L, DUS2, DYNC2H1, DYNC2LI1, DZIP1, E2F2, E2F8, EDNRA, EEF2KMT, EEIG2, EFCAB7, EFNA5, EIF2AK2, ELAVL2, ELMOD2, ELOVL6, ENC1, ENTR1, EPB41L4B, EPN3, ERCC4, ERCC8, ERI2, ERVMER34-1, ESPL1, ETV1, EVA1C, EXO1, EXOG, EXOSC4, EXTL2, FAABTP, FAM111A, FAM111B, FAM135A, FAM169A, FAM171B, FAM217B, FAM50B, FAM53B, FANCA, FANCM, FASTKD1, FASTKD3, FAT2, FAXC, FECH, FGFR2, FHOD1, FIGN, FKTN, FLAD1, FSAF1, FZD2, FZD3, G2E3, GDPGP1, GEMIN5, GEMIN6, GFM1, GINS1, GINS2, GK5, GLE1, GNAL, GNPDA2, GON7, GPAM, GPC4, GPR63, GRHL2, GSTM4, GVQW3, H2AC11, H2AC20, H2BC11, H2BC12, H2BC15, H2BC9, H3C10, H3C6, H4C12, H4C8, HARS2, HASPIN, HEATR1, HECTD2, HELZ2, HERC5, HFE, HJURP, HLTF, HMGA2, HMGN3, HOXA10, HOXA7, HOXA9, HOXC10, HOXC11, HOXC13, HOXD8, HPS3, HSD17B1, HTR7, IFI44, IFI44L, IFIT1, IFIT3, IFIT5, IFT22, IFT38, IFT70A, ING5, INIP, INSR, INTS9, INTU, IPO8, IQCC, IRAK1BP1, IRF2BPL, ITGA4, ITPKB, ITPRIPL1, JADE2, JAG2, JAM3, JKAMP, KAT2A, KBTBD6, KDM4D, KHDC1, KIAA0825, KIAA1549, KICS2, KIF15, KIF18A, KIF18B, KIF20A, KIF27, KLHL42, KNOP1, L2HGDH, L3HYPDH, L3MBTL2, L3MBTL3, LAMB1, LANCL3, LARS2, LIAT1, LMBRD2, LMNB1, LRIG3, LRP4, LRP8, LRRC39, LRRC45, LTV1, LYSMD1, MACROH2A2, MAK16, MANEA, MAP10, MAP9, MARS2, MAST3, MBLAC2, MBOAT1, MCM10, MCM3, MCM6, MDN1, MECOM, MEGF8, MEX3A, MGA, MICU3, MINPP1, MISO1, MLLT10, MLYCD, MMS22L, MOB1B, MOK, MRPL30, MRPS11, MRRF, MRTFB, MTA3, MTCL2, MTNAP1, MX1, MYO5C, MYPOP, NAA25, NAAA, NAALADL1, NAPEPLD, NAV1, NCAPD3, NCOA1, NCOA2, NDC1, NDC80, NDUFAF1, NDUFAF4, NEIL3, NFYB, NISCH, NKIRAS1, NKX1-2, NOG, NOL10, NOL6, NOP2, NOP56, NOPCHAP1, NR6A1, NRP1, NSD1, NSL1, NSUN3, NUDT12, NUDT16, NUDT9, OAS1, OAS2, ORC1, ORC2, ORC5, OTX1, P2RY2, PA2G4, PAK1IP1, PANK1, PARP9, PARPBP, PARS2, PASK, PBK, PBX3, PCDHAC2, PCGF6, PCLAF, PDCD11, PDIK1L, PER3, PEX6, PFAS, PGBD2, PHF14, PHLDB1, PIGM, PIP4K2B, PLCL2, PLD6, PLEKHH3, PLK1, PLS1, PLXNA2, PNPT1, POC5, POGLUT2, POLA2, POLE2, POLQ, POLR1A, POLR1B, POLR1E, POLR1G, POLR3K, PPARGC1B, PPAT, PRAG1, PRDM11, PRDM15, PRIM1, PRKACB, PRMT7, PRR13, PSRC1, PSTPIP2, PTGR2, PTHLH, PTPDC1, PUS1, PUS7L, PWWP3A, PYGO1, QSOX2, RAB11FIP2, RAD18, RAD51C, RAD51D, RAD54B, RAI1, RARA, RASL11B, RASSF10, RAVER2, RBM26, RBM43, RCL1, RCOR3, REXO4, RFC5, RFXAP, RGS14, RHBDD3, RIGI, RIN1, RNASEL, RPA2, RPUSD2, RRS1, RSAD1, RSKR, RUMY2, S1PR5, SACK1D, SALL2, SAMD1, SAMD3, SAMD9L, SARM1, SASS6, SAXO6, SCAP, SCML2, SEMA6D, SENP7, SEPHS1, SETDB1, SFXN4, SFXN5, SGO2, SGSH, SH3PXD2A, SHPRH, SHQ1, SHROOM2, SIMC1, SKA3, SLC16A14, SLC16A7, SLC18B1, SLC19A1, SLC23A2, SLC25A12, SLC25A13, SLC25A15, SLC25A38, SLC25A40, SLC26A6, SLC29A2, SLC35B4, SLC35D1, SLC36A1, SLC39A8, SLC46A1, SLC4A7, SLC5A6, SLF1, SLFN13, SLITRK6, SLX4, SMAP2, SOCS7, SPAG17, SPDL1, SPMIP4, SS18L1, STAMBPL1, STAT1, STEAP2, STIM1, STIMATE, SUPT16H, SYNJ1, TACO1, TAF1C, TARBP1, TASOR, TASOR2, TBC1D31, TBC1D32, TCEANC2, TCFL5, TEDC2, TELO2, TFAP2B, TFAP4, TFDP1, THAP6, THBS2, THEM6, TICRR, TIGD2, TLR6, TMCO4, TMEM106B, TMEM138, TMEM144, TMEM201, TMEM218, TMEM67, TMEM97, TMEM98, TMTC4, TNPO2, TNRC6A, TOMM40L, TOP2A, TOPBP1, TRAPPC2L, TRERF1, TRIB2, TRIM38, TRIM68, TRMT13, TRMT2B, TROAP, TSEN54, TTC13, TTC39C, TTC5, TUB, TXNIP, UBE2T, UCN2, UGGT2, ULK2, UNC119B, URB1, URB2, USP13, UTP14A, UTP15, VANGL1, VAV2, VILL, VPS33A, VPS9D1, WASF3, WDCP, WDR12, WDR3, WDR35, WDR4, WDR5, WDR53, WDR62, WDR76, WDR81, WDR91, WIPF3, WNT7A, XAF1, XXYLT1, YTHDC2, ZBTB24, ZBTB40, ZC3H8, ZFAND4, ZFHX4, ZFP14, ZFP3, ZFP30, ZFP36L2, ZFP37, ZFP69, ZFP69B, ZFP82, ZFTA, ZIK1, ZKSCAN3, ZKSCAN4, ZKSCAN7, ZMAT3, ZMYM1, ZMYM3, ZNF100, ZNF107, ZNF124, ZNF138, ZNF155, ZNF17, ZNF174, ZNF175, ZNF2, ZNF200, ZNF208, ZNF211, ZNF214, ZNF215, ZNF221, ZNF223, ZNF224, ZNF225, ZNF226, ZNF227, ZNF229, ZNF230, ZNF232, ZNF234, ZNF239, ZNF253, ZNF257, ZNF260, ZNF266, ZNF268, ZNF274, ZNF280B, ZNF280D, ZNF283, ZNF284, ZNF285, ZNF287, ZNF30, ZNF320, ZNF329, ZNF333, ZNF346, ZNF347, ZNF354C, ZNF365, ZNF382, ZNF391, ZNF415, ZNF420, ZNF429, ZNF43, ZNF441, ZNF443, ZNF446, ZNF45, ZNF461, ZNF462, ZNF468, ZNF48, ZNF480, ZNF485, ZNF490, ZNF501, ZNF507, ZNF527, ZNF530, ZNF546, ZNF549, ZNF551, ZNF557, ZNF559, ZNF561, ZNF566, ZNF567, ZNF568, ZNF569, ZNF57, ZNF570, ZNF571, ZNF573, ZNF576, ZNF583, ZNF585A, ZNF585B, ZNF589, ZNF597, ZNF605, ZNF606, ZNF607, ZNF613, ZNF615, ZNF618, ZNF620, ZNF625, ZNF626, ZNF649, ZNF66, ZNF677, ZNF681, ZNF682, ZNF684, ZNF695, ZNF696, ZNF709, ZNF730, ZNF74, ZNF775, ZNF778, ZNF780A, ZNF780B, ZNF790, ZNF792, ZNF793, ZNF799, ZNF808, ZNF81, ZNF813, ZNF816, ZNF829, ZNF85, ZNF850, ZNF875, ZNF888, ZNF90, ZNRF3, ZSCAN20, ZSWIM9, ZYG11A

Column: 41467_2022_32098_MOESM13_ESM.xlsx-FigS5i-Nascent_3hr_Up
Genes (940): A4GALT, ABCA5, ABHD4, ABI1, ABL2, ABTB1, ACADVL, ACAP1, ACBD3, ACVR1, ADAM8, ADAMTS1, ADAMTS9, ADI1, ADM, ADM2, ADPRS, ADRB1, ADRB2, AHNAK, AHNAK2, AJAP1, AK4, AKR1C1, ALDOA, ALG12, ALG2, ALKBH5, ALOXE3, AMOTL1, AMOTL2, AMPD3, ANKRD33B, ANKRD37, ANKZF1, ANXA1, ANXA2, ANXA5, ANXA8, APLP1, ARC, ARF1, ARF4, ARG2, ARHGEF2, ARHGEF35, ARID5A, ARK2C, ARL4A, ARL5B, ARL8A, ARL8B, ARLN, ARMCX3, ARPC5, ARSG, ATF3, ATF4, ATG101, ATG13, ATG2A, ATP1A3, ATP2B4, ATP6V1C2, ATXN1, AVPI1, B3GNT4, B3GNT5, B4GALT1, B4GALT5, BACH1, BAMBI, BASP1, BBC3, BCL10, BCL2L1, BEAN1, BEST1, BET1, BHLHE40, BIK, BIRC3, BLCAP, BMP2, BNIP3, BNIP3L, BRD2, BSDC1, BTG1, BTG2, BTG3, C11orf68, C14orf119, C1QTNF1, C1orf116, C3orf52, C6orf132, CA14, CALCOCO1, CALR, CALU, CAMK2D, CAMTA1, CANT1, CAPZA2, CARS1, CAVIN3, CBX4, CCDC102A, CCDC186, CCDC50, CCDC80, CCDC9, CCDC93, CCL20, CCN1, CCNA1, CCNG1, CCNG2, CCNL1, CCNO, CCSER2, CD55, CD59, CD83, CDA, CDC42, CDC42EP4, CDH1, CDH13, CDK2AP2, CDK6, CDKN1A, CDKN1B, CDKN1C, CDKN2B, CDR2, CEBPB, CEBPD, CEBPG, CFAP20DC, CFLAR, CHAC1, CHD2, CHIC2, CHMP1B, CHMP2B, CISD2, CITED2, CKAP4, CKB, CLDN1, CLDN4, CLDND1, CLIC1, CLIC4, CLK1, CLK3, CLU, CNKSR3, CNPY3, COPB1, COPE, COPG1, COQ10B, CPEB2, CRB3, CREB3, CREB3L2, CREB5, CREBRF, CRELD1, CRELD2, CSF1, CSF2, CSRNP1, CSRP1, CSRP2, CSTB, CTH, CXADR, CXCL1, CXCL16, CXCL2, CXCL3, CXCL5, CXCL8, CYLD, CYP1A1, CYP1B1, CYP2S1, CYSTM1, CYTH1, CYTH3, DAAM1, DAPK3, DAPP1, DDIT3, DDIT4, DEDD2, DENND1C, DENND2C, DENND3, DEPP1, DERL2, DERL3, DESI2, DHDH, DIAPH2, DNAJB11, DNAJB5, DNAJB9, DNAJC25, DNAJC3, DNER, DOCK3, DRAM1, DSE, DSG2, DSG3, DSP, DTNA, DUSP1, DUSP10, DUSP14, DUSP16, DUSP3, DUSP5, DUSP8, DYNLRB1, DYRK1B, DYRK3, EAPP, EBLN2, EDN1, EEA1, EFNA1, EFNB1, EFNB2, EGLN1, EGLN3, EGR3, EHD1, EHF, EID3, EIF2AK3, EIF4EBP1, ELF3, ELF4, ELK1, ELK3, EMP1, EMP3, ENSA, ENTPD7, EPHB3, EPRS1, ERC1, ERO1A, ERO1B, ERP44, ERRFI1, ESM1, ETS1, ETS2, EXPH5, EZR, F11R, F2RL1, FA2H, FAM107B, FAM110B, FAM131A, FAM131B, FAM180A, FAM241A, FBXL2, FBXL20, FBXL3, FBXO25, FBXO32, FBXO33, FBXO8, FEM1B, FEM1C, FERMT2, FGF2, FHIP1A, FICD, FILIP1L, FNDC3B, FOLR3, FOS, FOSB, FOSL2, FOXO3, FOXP2, FRAT2, FRMD6, FSD1L, FSIP2, FSTL3, FTH1, FTL, FZD10, GABARAPL1, GADD45A, GADD45B, GANC, GARS1, GBE1, GCNA, GCSAM, GEM, GFPT1, GJB3, GJB4, GJB5, GMFB, GMPPB, GNA15, GNAI3, GNRH1, GOLGB1, GORASP2, GPR176, GPR37, GPRC5A, GPRC5C, GPT2, GPX3, GRAMD2B, GRB7, GREM1, GRHL3, GTPBP1, GTPBP2, GUK1, GULP1, H1-10, HAPSTR1, HBEGF, HBP1, HCAR2, HCAR3, HDAC5, HDAC9, HECA, HEPHL1, HERPUD1, HES4, HILPDA, HIVEP2, HK2, HM13, HMOX1, HRH1, HS3ST1, HS3ST2, HSP90B1, HSPA13, HSPA5, HSPA6, HYOU1, ID4, IER5, IFNGR1, IFRD1, IGFBP3, IL16, IL1A, IL1B, IL1RAPL1, IL1RN, IL20, IL23A, IL24, IL32, IL33R, IL36G, IL38, IL6R, IL7, INHBA, INO80D, INSIG1, INSIG2, IPMK, IRAK2, IRF1, IRF2BP2, IRF6, IRS2, ISCA1, ITGA5, ITPKC, JAK1, JARID2, JMY, JOSD1, JUN, JUND, JUP, KANSL1, KCMF1, KCNK1, KCNS3, KCTD11, KCTD7, KDELR2, KDM3A, KDM6B, KDM7A, KIF3C, KLF13, KLF2, KLF3, KLF4, KLF5, KLF6, KLF7, KLF9, KLHL21, KLHL24, KRT17, KRT31, KRT34, KRT6B, KRTAP19-1, KRTAP2-3, LACTB, LAPTM4A, LARP6, LATS2, LAYN, LBH, LDHA, LGALS3, LHFPL2, LIF, LITAF, LMO4, LMO7, LONP1, LOX, LPAR2, LRAT, LRP2BP, LRRC49, LRRFIP1, LRRFIP2, LSMEM1, LURAP1L, LYPD6, LYSMD3, LZTS3, MAF1, MAFA, MAFB, MAFF, MAFG, MAFK, MAGT1, MAL2, MALL, MANF, MAP1LC3B, MAP1LC3B2, MAP1S, MAP2, MAP2K1, MAP2K3, MAP3K13, MAP3K8, MAPK6, MAPK7, MARCKS, MARCKSL1, MAST4, MBNL2, MCL1, MCU, MED10, MFGE8, MFHAS1, MGAT2, MGAT4B, MGLL, MIEF2, MIMS1, MINDY2, MIS12, MISP, MKNK2, MMP1, MMP24-AS1-EDEM2, MNT, MOB2, MORF4L1, MSANTD3, MT1B, MT1E, MT1F, MT1G, MT1X, MT2A, MTFR1, MTRF1L, MTURN, MUC16, MXD1, MXD4, MXI1, MYADM, MYCN, MYDGF, MYL12B, N4BP1, N4BP3, NAB2, NACAD, NAGK, NAMPT, NANS, NAV3, NCOA7, NDE1, NDEL1, NDRG1, NECAP2, NECTIN4, NEDD9, NEFM, NFE2L2, NFIL3, NFKB1, NFKB2, NFKBIA, NFKBIE, NFKBIZ, NIBAN1, NINJ1, NIPAL4, NLRP10, NOCT, NPC1, NR1D1, NR1D2, NR4A1, NR4A2, NR4A3, NRARP, NRAS, NRBF2, NRIP1, NUAK2, NUCB2, NUPR1, OAT, OCLN, OGT, OPTN, OSBP2, OSER1, OSTC, OTUD1, OVOL1, OXSR1, P4HA1, P4HA2, P4HB, PABPN1, PANX1, PARD6B, PAX8, PDCD4, PDE4D, PDE4DIP, PDIA3, PDIA4, PDIA6, PDK1, PDLIM1, PDLIM3, PEA15, PELI1, PEPD, PER1, PERP, PEX39, PEX5L, PFKFB3, PFKP, PGK1, PGLYRP3, PGM1, PGM3, PHLDA3, PI4K2A, PIGA, PIK3CA, PIK3IP1, PIM1, PIM3, PISD, PJA1, PJA2, PLAGL2, PLAUR, PLEKHF1, PLEKHN1, PLK2, PMAIP1, PNLIPRP3, PNPLA2, PNPLA8, PNRC1, POFUT4, PPARD, PPIB, PPIF, PPP1CB, PPP1R15A, PPP1R3B, PPP1R3G, PPP2CB, PPP2R2A, PPP2R5B, PPP3CC, PPP4R4, PRDM1, PRKCE, PRMT2, PROSER2, PRRC1, PRSS3, PRSS8, PSD4, PTCH2, PTGER4, PTGS2, PTP4A1, PTPRG, PTPRK, PTPRR, PXDC1, QKI, RAB11FIP5, RAB20, RAB2A, RAB30, RAB32, RAB33B, RAB3IP, RAB5A, RAB7A, RAB9A, RABGEF1, RAD51B, RALA, RAP2A, RAP2B, RAPH1, RASD1, RASGEF1B, RASSF5, RASSF9, REL, RELB, RGMA, RGS16, RHOB, RHOV, RHPN2, RIOK3, RIPK2, RLF, RNASE4, RNASE7, RNASEK, RND1, RND3, RNF11, RNF122, RNF139, RNF144B, RNF181, RNF185, RNF19A, RNF19B, RNF223, RNMT, RORA, RP2, RPN1, RRAD, RRAGC, RSRC2, RSRP1, RTL5, RTN4R, RYBP, S1PR3, SACK1B, SACK1G, SAMD12, SAMD4A, SAMTOR, SARS1, SAT1, SAV1, SCD5, SDC4, SDCBP, SDF2L1, SDR16C5, SEC13, SEC24A, SEC24D, SEC31A, SEC61B, SEC61G, SELENOK, SELENOS, SELPLG, SEMA3A, SERINC1, SERINC3, SERP1, SERPINB1, SERPINB2, SERPINB5, SERPINB8, SERPINB9, SERTAD2, SESN2, SFN, SGK1, SGMS1, SGMS2, SGPP2, SH3BP4, SH3BP5L, SHISA2, SHMT2, SIAH2, SIGLEC15, SIRT1, SLC15A4, SLC16A3, SLC1A4, SLC23A1, SLC25A51, SLC28A3, SLC2A1, SLC2A14, SLC2A3, SLC30A1, SLC35B1, SLC38A2, SLC5A10, SLC6A9, SLC75A1, SLC7A1, SLC7A11, SLPI, SMIM14, SMIM29, SMYD3, SNX25, SNX29, SNX33, SNX9, SOCS2, SOCS3, SOCS6, SOD2, SOS2, SOWAHC, SPAG1, SPAG9, SPCS3, SPIDR, SPOCK1, SPRR2A, SPRR2D, SPRY2, SPSB1, SPSB3, SPTBN4, SPTLC2, SQSTM1, SRSF12, SRSF3, SSR2, SSR4, ST6GALNAC5, STARD10, STARD13, STARD4, STARD5, STAT5A, STC2, STK40, STT3A, STX11, STX3, STX5, SWAP70, SYNPO, SYT14, SYT7, SYVN1, TACSTD2, TAF4B, TAGLN2, TARS3, TAX1BP1, TBC1D15, TBC1D17, TBC1D23, TCAF2, TCEAL9, TCP11L2, TENM2, TENT5B, TES, TGIF1, TICAM1, TJP2, TLNRD1, TM4SF1, TMBIM1, TMBIM6, TMCC1, TMCC3, TMED2, TMED5, TMED7, TMED9, TMEM107, TMEM184A, TMEM263, TMEM265, TMOD3, TMTC1, TNFAIP1, TNFAIP2, TNFAIP3, TNFAIP8, TNFRSF12A, TNFRSF19, TNFSF15, TNIP1, TNIP2, TOB1, TOR1AIP1, TOR1AIP2, TP53BP2, TPBG, TPI1, TPRA1, TRA2B, TRAF1, TRAM1, TRIB1, TRIB3, TRIM17, TRIM52, TRIM72, TRIML2, TRPS1, TRPV3, TSC22D1, TSC22D2, TSLP, TSPYL2, TTPAL, TUBB2A, TUBB3, TULP3, TVP23B, TVP23C, TXNDC11, TXNRD1, UAP1, UBALD1, UBALD2, UBAP1, UBC, UBE2H, UBE2J1, UBE2V1, UBQLN2, UBTD2, UBXN7, UFM1, UGCG, UGDH, ULBP1, ULK1, UPP1, UQCC6, USP43, VCP, VDAC2, VGLL3, VLDLR, VMP1, VPS28, WDR13, WDR47, WIPI1, WSB1, XBP1, YPEL2, YPEL5, YWHAH, YWHAZ, ZBTB10, ZBTB2, ZBTB43, ZBTB5, ZC3H12A, ZFAND2A, ZFP36, ZFYVE1, ZMIZ1, ZNF165, ZNF217, ZNF267, ZNF395, ZNF460, ZNF654, ZNF75D, ZNF83, ZSWIM4, ZSWIM6, ZXDA, ZXDB

Column: 41467_2022_32098_MOESM5_ESM.xlsx-3-hour_KL_Up-Supplementary_Data2_Genes_differentially_expressed_with_3-hour_KL_treatment
Caption: in progenitor state keratinocytes. We leveraged the peptidomimetic inhibitors of the SEC, KL1, and KL**2**  Supplementary Data 2
Genes (164): ABL2, ADAMTS1, ADM, ANKRD37, ARK2C, ARL5B, ASNS, ATF3, BAMBI, BBC3, BHLHE40, BMP2, BTG1, BTG2, C11orf68, C3orf52, CCL20, CD55, CDKN1A, CEBPB, CEBPD, CHAC1, CITED2, CLDN1, CLDN4, CLK1, CLU, CREBRF, CSF2, CSRNP1, CXCL1, CXCL2, CXCL3, CXCL5, CXCL8, DDIT3, DDIT4, DENND2C, DNAJB9, DUSP1, DUSP10, DUSP5, DUSP8, EDN1, EFNA1, EGR1, ELF3, EPHA2, ERRFI1, ETS2, FOS, FOSB, FOSL1, FOSL2, FZD10, GABARAPL1, GADD45A, GADD45B, H1-2, H2AC6, H2BC21, HBEGF, HCAR2, HCAR3, HERPUD1, HES1, HMOX1, HS3ST1, IGFBP3, IL1A, IL1B, IL1RN, IL20, IL23A, IL24, IL36G, INHBA, INSIG1, IRF1, IRF6, JUN, JUNB, JUND, KCTD11, KLF6, KLF9, KLHL24, KRT34, KRTAP2-3, LRAT, LURAP1L, MAFB, MAFF, MAFG, MAP3K8, MCL1, MNT, MT1B, MT1E, MT1F, MT1G, MT1X, MXD1, NCOA7, NDRG1, NEDD9, NFIL3, NFKBIA, NFKBIZ, NOCT, NR1D1, NR4A1, NR4A2, NUAK2, OSER1, OTUD1, OVOL1, PARD6B, PELI1, PER1, PFKFB3, PHLDA1, PIGA, PIK3IP1, PIM1, PIM3, PLAUR, PLK3, PMAIP1, PNRC1, PPP1R15A, PRDM1, PTGS2, RASGEF1B, RASSF9, RELT, RGS16, RND3, RNF227, RORA, RRAD, RSRP1, SERPINB2, SESN2, SLC25A25, SLC2A3, SLC30A1, SOCS3, SQSTM1, STC2, TNFAIP3, TRIB1, TSC22D3, UBC, VEGFA, ZBTB2, ZBTB43, ZC3H12A, ZFP36, ZFP36L1, ZNF165, ZNF460, ZNF483, ZNF750

Column: 41467_2022_32098_MOESM5_ESM.xlsx-3-hour_KL_Down-Supplementary_Data2_Genes_differentially_expressed_with_3-hour_KL_treatment
Caption: in progenitor state keratinocytes. We leveraged the peptidomimetic inhibitors of the SEC, KL1, and KL**2**  Supplementary Data 2
Genes (22): AHRR, BCDIN3D, COL1A2, CXCR1, DGAT2, FDXACB1, GSPT2, HOXA1, HOXC11, HTR1B, KBTBD7, MARS2, MAT2A, MEGF8, OTX1, RBM12B, RNASEL, RPUSD2, S1PR5, SLFN12, TXNIP, ZBTB45
